Paper: PMC13711122
Gene lists read by software from the paper's tables and supplementary files (Rummagene). Names were converted to human gene symbols, whatever the organism studied; row order is not kept.

Column: RA-OLF-D6RA08211D-s001.pdf-13-State; RA-016-D6RA08211D-s001.pdf-13-State
Genes (10): PSMD1, RPS15, RPS16, RPS17, RPS18, RPS19, RPS20, RPS21, RPS24, RPS26
